Source: Rummagene, which extracts columns of genes from supplementary tables. Genes are given as human symbols even where the study used another organism, and not in the table's order.

Genes (76): GDPD5 ARHGDIG ZNF580 GLI2 ELP4 ASPN STIP1 SRGAP2 FAM219B AHCTF1 KIF18B DLGAP5 TOX4 PARVA MDN1 IRGC TCHH ABCD2 FERMT1 RARA ADGRG2 DHRS7 KYAT3 AARS1 ALOX12 ASH2L TRAF3IP2 TCF7L1 CYB5D1 SNX19 HAT1 PCNT REDIC1 DUSP21 ANKRD10 EI24 SLC35C1 SHMT2 ACSL1 PPP2R5C POP1 EID2 HIC2 SPECC1 BRCA1 SMTN ARL5A SGCG PRC1 PLK1 CCDC3 TNFAIP1 RBPMS RAN C19orf12 FLOT2 FAM76B ZNF175 TRAPPC11 SYT7 MCU ADAMTS9 LRRC32 P3H2 TBX1 SLC7A6OS SPICE1 KLF3 TRIM16 SLC16A1 PHF19 ZNF740 MPP4 RGL1 CERK SYNGR1
Column: oncsis201520x8.pdf-43-TXLNG2P
Caption: Click here for additional data file

Genes (77): METAP2 MAPK7 ADSS1 AIPL1 EHBP1L1 FKBP14 HOXA7 LKAAEAR1 DDIT4L ARHGEF26 USP9Y ZNF575 AGPAT4 MRGPRX3 SLC9A3 FIP1L1 ZNF571 COPB1 C11orf24 FOXE3 CUL9 CFH ROBO2 OSBPL5 DDHD2 MYO7B DNAJC4 TACSTD2 ELP2 SYNE3 THRAP3 GRIK1 GINS2 P2RY14 ADSS2 DIRAS2 DEGS1 CCR5 MAPK10 UBL7 ZNF224 C2orf81 TMC4 NOS1 PLEC PRLHR TRIM27 PRTG ZNF407 RHOJ ZSCAN2 GPBP1L1 CDK15 PDGFRA SCRN1 DDX6 TPO DCP2 STK36 GOLGA6L2 DUSP14 TRIML1 AAAS PTGDR TM9SF2 VASH1 MAP4 KIF17 FBXO46 PHC2 CD300A ZBTB49 TYMS CCDC142 COLEC10 CNOT9 U2AF1
Column: oncsis201520x8.pdf-44-COX7B2
Caption: Click here for additional data file

Genes (73): GIPC3 DPY19L2 XPR1 NFYC ZNF239 C2CD4A VGLL3 GPRC5D SEC61A2 CASP14 CSN1S1 ARVCF ZNF557 SPINK5 SLC25A42 IFNG DHX34 HOXA3 PAOX HSPBAP1 APOA1 PNISR MED24 PRPF6 PON1 SUMO1 RAD18 NOTCH3 AGAP3 SDR16C5 ASPM KLHL22 MAP3K13 KCNK13 STARD9 XRCC6 PPP1CC MAX SULT4A1 BRAT1 TREH TRPV2 CPSF2 FOXF2 SLC25A51 TLR1 GOLGB1 GGNBP2 SLC24A2 GULP1 TACC3 PROSER1 GAL3ST2 SKIC2 KRT222 ZNF512B MEP1A DYNC1H1 SLC35A1 BDP1 CNTN4 NR2F1 RPL41 CLDN11 RPL37 PABPC5 HDGF SEC31A RNF182 STX17 ERCC3 SMARCB1 ZC3H7B
Column: oncsis201520x8.pdf-45-SNX27
Caption: Click here for additional data file

Genes (76): ARHGEF7 OVOL2 REG3A SNAI1 XPO4 MT-CO3 GMIP CYCS CLDN10 ATXN2L KIF25 ANGPTL7 EIF4E TSSK1B RBM15 TBCD PRR11 ZRANB2 SEMA4A ZIC1 OLFML1 TRIO MANF ANO9 SVIL SIPA1L3 DCUN1D1 PPP1R12A CA2 PKN2 OSBP WNK4 GABBR1 GPR55 ALDH1L1 CCDC186 TDP1 TRAPPC6B GPR21 FAR1 ZYX YPEL2 RPP30 SFSWAP MT-ND6 PRDX2 ALPL NEO1 TFCP2 DNMBP FOXP4 FAM204A SLC17A2 RAB3D SFXN2 CDC42 CCL8 SERTAD4 LHX2 KCTD2 PCIF1 GALNS MTF2 GRAMD2B STAT3 EIF4E2 LRRC71 USP47 LIN7A PRDM15 NOL4L MAP2K5 SLC25A44 FLII MLLT3 INTS13
Column: oncsis201520x8.pdf-46-PRSS21
Caption: Click here for additional data file

Genes (77): EIF3M FIZ1 RPL13 DMC1 AKR7A3 FBXO22 DNAJC3 INO80B CAPZA3 DYM R3HDM4 DYNC1I2 CFAP97 EDEM3 MTR RTN4R SCN11A PDIA3 RPL27 TAAR9 ZBTB9 ZKSCAN2 IRX5 ARHGAP31 CRISPLD2 ZNF14 RAD54L PPP2R5D DOC2A PAQR7 MTSS2 IGFBP6 ZNF282 TLX2 SCML2 RB1 LRIG2 CCT2 C12orf42 MAGEA6 CCDC82 ILKAP NTRK2 DNAJB14 STRN3 FAF1 KLHL36 CGRRF1 LRRC59 LTB4R STXBP5L ZC3H13 ZNF500 NAV1 SEMA3D CABCOCO1 BIRC5 CSNK1G3 PIGW CHAD RXRG RANGAP1 TSKU ZBTB24 PLPPR2 DSEL AREG TRABD2B ATAT1 LASP1 ARSF ZNF570 DHRS13 RBPJL CREB3L2 PFN1 IGFBP7
Column: oncsis201520x8.pdf-47-IL23R
Caption: Click here for additional data file

Genes (77): ZNF182 FASN GALNT3 SYTL1 NAGA DIO2 PM20D2 CFAP44 PISD MEF2D IQGAP1 EPS15L1 MAGEC2 SAR1A FKBP9 CDK2AP2 AGPAT3 SRPX EGFLAM TTC5 SKAP1 NUP54 AP1AR DENND2A AMT SPTSSB ZNF461 GNA11 PRSS53 C1QTNF6 C20orf144 HES5 RPL22 YBX1 GRIN2D SMARCD2 MTREX XRRA1 ZMAT4 RSPRY1 TSPAN11 MARK1 MTHFD1 GDI1 HHIPL2 RNGTT GFPT1 RNF40 SFI1 DLX1 PIGM GOLPH3 MOB2 GPS2 CDC42EP4 PRR7 FBXL19 RGS5 ACTN4 ASB17 AKAP13 SPHK2 RIMKLB SEC31B EMCN MYO1D SMC5 TK1 ESM1 NUDT13 TBX20 RBFOX3 TMEM39A MAP2K7 ERCC6L2 BTN1A1 PMS1
Column: oncsis201520x8.pdf-48-FAM104A
Caption: Click here for additional data file

Genes (73): SERPINE2 SAMD15 TYR ZNF787 TNFRSF10C STARD7 EIF2AK3 ANGPT2 EIF2AK2 HEXD CDC7 MKRN2 EHHADH NT5C1A ASMTL SMCR8 AURKB CAT TPX2 GAS1 PURB KLHL20 MAGEA1 DCTD LEKR1 KLHDC8A ZNF416 CCL2 FLT1 PEX10 KCNN3 CD82 RFX4 DAZAP1 HERC4 TTBK1 RPAP2 HNRNPA3 BAK1 AKR1E2 KIF15 DIRAS3 SET HS6ST2 TAGLN MIA2 SLC44A1 KIF5B HJURP MAPK8 CHRM2 ST7L HOXA4 NYNRIN PCDHB6 SEC14L2 PRCC SMC2 TEF SMPD2 ZWILCH PCDHB9 SIRT1 GIPC2 GUCY1A2 ABCA2 ZNF451 RBMXL2 ZNF134 PXK SLC5A12 PLSCR1 PCSK4
Column: oncsis201520x8.pdf-49-RNF8
Caption: Click here for additional data file

Genes (75): SLC1A5 TMEM25 SPHK1 IL17D FOXJ2 GRIN2C ZNF302 SLC22A11 XYLT2 PLXNA1 TFAP2A EIF2A HMGN1 HUWE1 SPMIP4 CFAP45 INTS2 PLEKHB1 DENND4B PLK4 TUBG1 LYPLAL1 ACACA PCDHB15 REC114 WIZ PRIMPOL HOXB8 RASD2 PRKX FZD3 EIF2S1 SLC12A3 CEACAM6 ZNF671 CAV1 GRM4 NMD3 PNPLA3 MTNAP1 TSPY1 RIBC2 PLEKHO1 FUBP3 ZNF185 ROS1 RNF175 PPP1R26 PYGO2 MTMR4 SETD1B RAB5A DIAPH3 TGM2 ALKAL2 ANP32A TNFRSF10D ISLR UMPS PRRT2 ZMYND15 NCOA4 ALS2 ARPP19 DCAF13 CNST ZSCAN12 AGL RELCH FNDC11 CNGB3 BEST2 PLEKHG7 ANKRD11 CSNK2B
Column: oncsis201520x8.pdf-50-CSRNP1
Caption: Click here for additional data file

Genes (72): EVC AMFR CASP8AP2 OR5I1 CGREF1 LRBA PLIN1 GIPR CR2 AGAP1 DNAL1 INSRR ARK2C PARP14 KCTD12 TMPRSS15 FNBP4 KLK5 SPTAN1 MASTL DLX6 POF1B IHH H2AC15 ARHGAP6 FAT1 NME9 AP4B1 PABPC4 PTN RCN3 OVGP1 FBXW4 ASPNAT EPG5 FAM120A C21orf91 DONSON COX7A1 PCDHB3 C11orf87 PPM1D MT1X SLC35F3 CMIP OLFM1 C19orf44 SNX1 COMP PSMC3IP GRP BCL2L14 CSRP3 C16orf89 MAP4K3 SCYL2 RABEP1 RTN4RL2 IFI27L2 ITPKB TMEM204 KIF23 VN1R2 JPH4 UBE2J1 VPS45 ZNF548 NGFR GLS2 THOC2 RMI1 CEBPD
Column: oncsis201520x8.pdf-51-KRT6A
Caption: Click here for additional data file

Genes (74): SLC25A18 MYO19 TNN SYT15 OR8D1 COPB2 DR1 CNOT10 BEND3 CLP1 COL22A1 TIGIT RSPO4 KIF5A PPM1J MIER3 WDR11 CHIT1 TBX4 C8A CLEC12B TRIM2 CDC45 ZFP36L1 SLC26A1 TAMM41 HYLS1 ZNF83 OPCML RFXANK ZNF836 CEP76 DDX3Y POLR1G STAT2 HPS5 PLA2G4D ISX LEFTY1 CFAP418 LMF1 SNRPN PCDH12 PITPNM1 RASL11B AXL ICAM1 FNDC9 HOXC13 LYSMD1 MEGF6 PARP2 PROX1 GABRP SCRN2 SLC22A14 IL37 RALGAPA1 HAPLN3 FBXL2 CTSB PRSS55 HIPK4 NAA35 SCAF8 APOD FCRLA BOLA1 ZFP41 SNRPB SLC6A14 TEKT2 VCAM1 SOX21
Column: oncsis201520x8.pdf-52-LRRC4B
Caption: Click here for additional data file

Genes (72): PRPSAP1 TLR10 HSH2D THPO RPS16 IPO8 CARS2 KDM5C ANO2 PRR14 ARID5A GUCY2F FGFR3 CREB1 NKX6-1 ANKRD40 SENP6 EYA2 EML3 NLRP5 DCLRE1C TAGAP H2BC15 MAFB NONO NR2F2 H4C11 HEYL RRP1B ENO2 TMTC2 ARHGEF9 INCENP CD34 TNFRSF11B RNPS1 FRAT1 CLMP SLC6A18 FKBP1B TCTN3 FUT6 GPR4 VSIG10 GALNT12 NR1H2 SP4 KRT32 FBXO28 CTNNBL1 CSTF2 SLC38A3 ST6GALNAC4 ESRP2 NR2C1 RPS6KA5 CUL4B DEFB126 FAM171A2 RXFP1 MAD2L1BP CAPNS1 ACP3 RILPL2 ZNF587 PCDHB16 IRAK1BP1 LSM6 TMEM95 MYOCD KIF4A TRPM4
Column: oncsis201520x8.pdf-53-GPR132
Caption: Click here for additional data file

Genes (72): KLHDC2 ARHGAP11A FAM162B NKAIN3 GPRC5B ARG1 PPP2R2A PRMT5 KHDRBS1 OR10D3 KLK11 CCNO NAT10 GPR3 CPAP ZNF776 ALDH6A1 TRUB1 LRFN1 ARHGEF16 UPK1B NEFL BLZF1 BTNL2 MRFAP1L1 TRMT11 FAS TELO2 GTPBP4 HBD EEF1A1 SARM1 SSBP3 TMEM212 ZNF197 HSD3B1 MC5R CHMP6 ATP12A TMEM132D GLOD4 ATXN3 FRZB ASB13 LILRA5 TNXB RPUSD1 CSK IRF9 NUFIP2 TTLL1 POLR1E C12orf75 CCN6 MBNL1 POLA1 NPFFR2 SLC17A7 GRAMD1A YIF1B CBLL2 ZMYM5 GINS1 ACAD8 POM121L2 C5orf15 APBA1 WDR6 BUB1 CABP5 TMTC4 DIO3
Column: oncsis201520x8.pdf-54-PEX26
Caption: Click here for additional data file

Genes (77): RFPL3 SPACA6 RPGRIP1 PLXNA2 CPNE2 FHIP2A FOXA1 PARN PNO1 HYDIN NCAM2 LUM KLHDC7A PSD3 IFNAR1 CXCL2 SLC17A9 NEIL3 UTY RPH3A IGF2BP2 TOGARAM2 CLPTM1 CKM RGS6 CIMIP5 TRPV5 MBD1 ATP2C1 VMO1 IQCC HMCES CHODL CEP85L GPATCH8 ALG9 INO80C AMBRA1 MYDGF ZNF35 KIAA0586 KNL1 PLN CER1 TRIP13 OPALIN BLTP2 SETDB1 RHOU DDN ZNF432 RBM17 SLCO1A2 MDGA2 FLRT3 SLC20A1 MPHOSPH9 SLC6A9 ENPEP FARP2 CYB5R2 SCGB1D1 ARHGAP42 TSLP ADGRG7 SGO1 LYAR OLFML2A PIP5KL1 WDR12 CHORDC1 S1PR1 CACUL1 GPR137 TINF2 NEK10 TMED3
Column: oncsis201520x8.pdf-55-DUSP4
Caption: Click here for additional data file

Genes (75): MAN1B1 LBR MEF2A ZNF446 FZD10 UBQLN2 CTRC LRRC40 CYP2F1 ZNF280D STRAP ADD1 NRN1 SLC30A7 SLC26A6 KRTAP17-1 RNF38 FANCB COX4I2 AFF1 KRT12 RDH16 ZNF766 NFATC3 TTC9B N4BP1 NUP98 CFHR3 GPR22 TGM7 SLC12A4 CCDC33 OSTC SLC22A25 PPP4R3A OR12D2 ZNF318 GCNT7 FAM124A CCDC90B SLC24A3 MAN2B1 DSCC1 KDM5D SCARF2 HEY2 KCNRG SLC25A16 CERS6 PPWD1 HAND1 FANCM PXT1 TENT5C COL6A2 RAB8B PRMT8 HAPSTR1 TCEAL2 SHCBP1 TANC2 TAS2R10 SNX20 LZTFL1 VWF ABCC4 MAPK8IP2 ATG16L2 TEX47 PADI1 PYGO1 PTPN21 LIN37 ZNF414 IQSEC2
Column: oncsis201520x8.pdf-56-WNT16
Caption: Click here for additional data file

Genes (78): ERVH48-1 BORCS5 FSHR KRTAP4-4 TYW5 IVNS1ABP OLFM4 KCTD10 AKR1D1 PHYHIPL PBX4 GSDMD RIC8A SYPL1 SLC9B2 STAG2 PRKCSH PPP4R3C PPOX PGAP1 ZNF37A CAND2 HOXC12 CDK16 SAAL1 OSR2 TRMU GPD2 PLEKHA7 ZNF598 HNRNPA1 NVL AEN MPZL1 MICAL2 DDX27 SLC24A1 DNMT1 BMP2 CCNB2 CNTROB APOBEC2 TAFA5 SCN1A HPSE GPR137C RPS6KA3 MYD88 RGCC SPRR4 RPL7 TMEM200B SYCE2 PIEZO1 ENO1 ZNF549 TFG SGSM2 DCTN5 SLC4A5 SDAD1 TIA1 AIP TOR4A HSPB9 DDHD1 ASCC3 SYNPO2 FUT4 FIGN GPR20 HPCAL1 KCNG4 SAMD3 CD19 CD47 ETNK1 PKN1
Column: oncsis201520x8.pdf-57-GLI1
Caption: Click here for additional data file

Genes (77): BLM MARCHF10 PKN3 PLCB3 FIBIN TNIK NKPD1 FBXO21 KRTDAP BSG CACNA1D OASL CSAD MARK3 SPATA20 TRPC5 DTX4 MRPL46 NXPH1 TMEM272 TFAP4 ABHD2 STK25 NUFIP1 RHBDL2 C10orf90 POLR2E B3GNT2 PREPL QRICH2 SMAD6 SLC47A2 ST8SIA2 PAFAH1B3 PPP1R14C ZER1 FRMPD1 AQP6 C16orf54 B4GALT3 TEX19 KCNK1 GSDMB FHOD1 PPP2R2D CAPS TSC1 CEP128 PATZ1 GRB14 SFR1 MOK PCSK9 AWAT1 NUP214 GABPB2 NEMP1 PPP1R16B MED16 ARK2N RPL35A GPR61 GJB6 ARSJ UGGT2 PGC TDRD3 CCDC122 CCDC144A CCNL1 LIG1 HOXA5 DCAF8 SPAG5 MATN3 ZBTB34 TRMT44
Column: oncsis201520x8.pdf-58-HOXB13
Caption: Click here for additional data file

Genes (73): SLC5A7 TOP2A MS4A1 PROSER3 ECHS1 NUSAP1 METTL3 RWDD2A LRCH3 ZSCAN30 SCLT1 LYPD3 MYO5A UTP3 ZIC3 FBL CNRIP1 VLDLR ZFYVE27 ZNF804A RBM5 UTP18 EIF2B4 STK11 SAMD1 POFUT1 BRD1 CMC1 DHPS MTRF1L ARAP1 NEK4 LHB FSTL1 NCOA5 GALNT9 DENND5A SYTL4 ARMC3 MAP3K1 NCAPG PABIR1 PARP3 CD300LF HEATR6 SLC31A1 RPS18 CD93 NLRP4 ESRP1 VWCE EPC1 LSP1 SLC35E2B PPP1CB SLC25A10 HSD17B10 USP48 PPP1R17 NDRG1 SPAG4 USHBP1 NPAS2 ARHGEF18 ATP1A2 ARFIP2 MIP CDC27 RUNDC3B HIVEP3 CENPE DCUN1D5 HOXB4
Column: oncsis201520x8.pdf-59-SEMG2
Caption: Click here for additional data file

Genes (76): ENDOU ACTN3 GSTM5 SPACA4 CYP26B1 PTGR3 MNMIP1 ICAM5 GABARAP UBTD2 SENP8 CDC42BPB RBM41 BCL3 NTN4 VANGL2 MYL4 ZNF621 EMX2 TAF5L RBM26 KLC2 ZDHHC5 TBCCD1 JOSD1 POLL RPL36AL CIBAR1 BYSL SLC39A9 CYFIP1 STXBP4 CAD ATAD2B RTL3 RBM39 CLCN2 SNUPN TAPT1 FAM43B MOGAT2 NRSN2 FOSL2 BAX C1orf198 MAGI3 FKBP15 GGT7 HEG1 POFUT2 MRPS11 TCERG1 PEX5 CCDC88A PDCD1 SLITRK2 ZBTB42 ZNF793 ZNF532 CARD18 GRIN2A BAHCC1 NAA16 KCNQ4 SLC2A3 TCEA1 COLEC11 PRM1 PIH1D1 NSRP1 KCNE4 IFT38 EXT2 CYTH2 NIFK KRT37
Column: oncsis201520x8.pdf-60-NLRP7
Caption: Click here for additional data file

Genes (73): BAG4 SCN10A TENT4A ZNF326 SIGLEC11 KLHL26 B4GALT5 MACROD2 ZNF574 FBXO5 TBC1D4 FLVCR1 DNAJB4 RAB28 ADM2 SERPINB13 RTN4RL1 HTR1A SMG6 SKA1 TMEM43 WASF3 RTP1 CCN1 NRARP PRKAR2B SLC2A2 ARHGEF10 WFDC9 TECPR2 VXN CCDC91 MYG1 ATR MLH1 NEFM CCDC85B PIP5K1A UBR1 ANKRD27 VPS4B DNHD1 RAF1 DBR1 ATP7A NEUROD1 ZNF112 ENDOV RFX2 GPR82 OS9 UGDH CTR9 PRR3 ZIC5 CTDP1 MEX3B RRP12 CUL3 PTP4A3 ZNF518B WARS2 CDC34 HHLA2 STXBP6 SIX3 TEAD1 RFWD3 KIFC2 MCPH1 IMP3 ZNF334 ACE
Column: oncsis201520x8.pdf-61-FOXE1
Caption: Click here for additional data file

Genes (77): BCL6B TRAK1 TMSB10 CIB4 ACTL8 NAXD TGFBRAP1 ROM1 ABI1 ROMO1 GAPDHS ASB16 S1PR2 PITPNC1 HOMER3 CNTN5 THAP6 DUOXA1 TAF1A WFDC8 WWC2 AKT1 RASA3 C1orf216 CENPO ERLIN1 EIF4A2 RTKN SPG21 PRSS23 MKI67 CAPSL ODF4 DCLRE1B RHD RPUSD3 NUF2 NAP1L4 FZD8 PRRG3 DAZAP2 LHX1 LYPD4 CNR2 SGO2 TNFRSF13B CARD8 PRKCZ MYOZ1 LGALS1 HEY1 BUD13 SEC11A NACC2 N4BP2L2 HUS1B DNAH17 GRSF1 PROP1 MOV10 GTSE1 DROSHA FAM111B ZFP14 STARD13 NUP133 GHSR FOXR2 ARG2 NFKBIL1 MLF1 ZNF324 TCF19 CCNC DNAJC7 GOLGA4 DDX31
Column: oncsis201520x8.pdf-62-ZFAND1
Caption: Click here for additional data file

Genes (78): HYI IKZF3 PPFIA3 CLPX SYNGR3 WDR62 HAND2 AVPR2 IL1RAPL1 TMOD3 SPATA31F1 APOL3 NFU1 G2E3 SCAMP3 NACAD EGR4 LIG3 RHOD NIPAL4 PLEKHH2 BAZ1B CRTAC1 RGS1 ZP4 CAMK2D TBC1D17 CDC6 ZNF391 UBE2E3 MTNR1A ZNF154 TAS2R4 CD247 GGA1 EFHC2 ARFIP1 DCAF17 MTPAP TMPRSS12 RET EFR3A BDKRB2 UGT8 CENPU TAB1 BRD9 ZMYND19 ABL2 CRACD MUSK TULP2 TTC38 KLK12 HOOK3 RAB2B DCAKD KRT71 GLP2R STING1 DSC1 THAP2 EFNA1 SWI5 BEGAIN GALK1 KCNV1 CDH19 SAXO2 KRT73 CRISP1 LPCAT4 HMGA1 PMCH CLK1 USP19 TTYH2 TIMELESS
Column: oncsis201520x8.pdf-63-RACGAP1
Caption: Click here for additional data file

Genes (75): SLC27A3 ZNF260 LRFN5 FGF17 HOXA10 PTDSS1 CKAP5 ISLR2 HMGB2 DPP4 ROR1 IL27RA WFDC1 PHF20 EGLN1 LYPD5 RANBP9 CALHM5 MRPL12 GCK FBXW8 USF2 ANP32D OTX2 HAPLN1 ZNF546 SUMF1 RAP1GDS1 CADPS OXNAD1 CRTC1 SMARCAL1 MEGF11 PCID2 SLC25A39 CARMIL2 UBE3A OSBPL7 CPSF7 HGS LDOC1 TAS2R40 CMTM4 CIDEC NUDT4 NANOG DAB1 KBTBD6 UTP20 SLC25A31 CXCR6 USP18 AP1S1 ALOX15 FGF2 ATP11B TIMM50 PLPP2 NUCB2 CCDC66 EIF1 HIPK1 SPNS2 ZNF749 CA12 MRO ZNF639 TMSB4X MOB3C SRPK1 DKK4 LACRT LRRC47 NEK9 GAA
Column: oncsis201520x8.pdf-64-TSSK3
Caption: Click here for additional data file

Genes (75): COL13A1 CPEB3 EBF2 CYP2E1 ZW10 CYP2C19 SLC25A32 CD22 TPGS1 ATP6V0A4 FBXW2 DLG5 MTX3 BCL9L OXGR1 PARP1 AGRN TMEM121 ASIC1 PPARG CHRNA10 CDS2 SHISA2 ZXDC DEDD FMR1 RPGR DDX24 TRMT1 GMNN PADI4 HCAR1 RBBP5 SLC45A2 RNF149 KRT77 PROZ ATP13A1 CFAP100 SCAND3 CRYGN NYAP1 WDR54 HIC1 TRAM1 SAMD4A SRGN TP53INP1 PPY PECR EXOC5 ZNF514 ZNF732 CAP1 CPNE5 SLC39A12 MOG OXCT1 OTUD6B ARFGAP3 PDE6B CTSK ADAMDEC1 ASGR1 LMTK1 SKA3 XPA ADGRF3 NMUR2 DPT NARS1 GFOD1 PLK3 CDCP1 KLHL6
Column: oncsis201520x8.pdf-65-ARGLU1
Caption: Click here for additional data file

Genes (76): LGR6 SEC63 BLID MRPS18A ARHGAP23 PLPPR4 NFKBIZ PACSIN2 PLA2G4F BLVRA MYL12B CATSPERT PCYT1A TIFA GJA3 CTPS1 GRIA1 SLC22A31 SUPT16H CHST15 KNTC1 TERT DTX1 MIS18BP1 HDAC8 YJEFN3 ARID4A TAF6 MID2 COASY PDHB NRAS TOP3B SIX5 ZNF664 OTUD7B APOF FLG2 ANKRD60 SLC6A13 PRR22 NME7 ZFP62 COG8 ART4 RUSC2 HNRNPUL2 ZCCHC4 DOCK4 HIRA PSMD12 PRDM6 BOD1L1 MFAP5 TBC1D12 SH3RF3 SLC16A5 CAMK2N2 TUBB3 CNGA3 CXCL5 DNAH14 SELENOM ANXA6 RGMA AKAP7 SFTA2 ZNF804B KRTAP1-5 RBM43 TMF1 ECPAS FBXO43 CSRNP3 NIP7 SCN5A
Column: oncsis201520x8.pdf-66-NTRK1
Caption: Click here for additional data file

Genes (76): CIROZ EPSTI1 GPI LIN52 APOBEC1 KCNA2 RIOX1 KCMF1 TTC9 VPS36 HEMGN FIBP NIPA2 NUP93 TDP2 TGM5 ASPHD2 SCEL RGS22 MED23 STOM ATG7 CIAO1 NCOA2 EFS AXDND1 PIK3CD PCNX3 ZNF496 ATG9A OLFML3 NFIL3 ZBED4 SBNO1 AIFM3 ZKSCAN1 IRGQ RAPGEF5 PLAU PEX2 MSANTD2 NLRP8 ZNF79 ZNF281 CCNE2 SLTM SLC35D4 FSIP2 HSPB3 WDR49 RNH1 PAPPA NDOR1 SLC4A10 CDH13 ENDOD1 GBP1 KCNC4 GSDMC FBLN2 PF4 ZNF91 MAPKAPK2 FCER2 PPP1R14D RPS5 LUC7L CNTNAP3 SLC5A3 HAUS5 FSTL5 ITM2C SMPDL3B RPN1 MRPL38 MYF5
Column: oncsis201520x8.pdf-67-ZNF80
Caption: Click here for additional data file

Genes (72): ELF5 MVP FHL2 BMP1 RSBN1 CRB2 GNLY ANKRD13D AP5S1 SH2B2 TSGA10IP FAM81B CNNM2 ECI2 THOP1 LHCGR ZNF141 MECP2 KLHL13 ST8SIA4 SLC14A1 RBM23 PRDX6 ADAMTS3 FADD CCDC57 VPS26B CSPG5 RRM2 MYNN ZNF607 RPL12 LRRC4 SLBP ZZZ3 AP1M1 SELENON CLSPN STN1 CFAP57 GPX1 ORC3 TFDP1 NME8 CCAR2 DEPDC4 PHTF2 PRKACG SHFL TRAPPC8 DAO GJB3 HDAC7 RPE UTF1 MGLL GALR3 MMACHC NLRP11 CTDSPL UBE2G2 USP33 ATF4 DNAJB5 CCDC124 BLCAP TP53AIP1 AP3M1 PEX14 RFX6 PTPN5 APOA2
Column: oncsis201520x8.pdf-68-LYG1
Caption: Click here for additional data file

Genes (77): NUP50 PHOX2B NANP MARCHF1 OGT ACOT12 PRDM8 GIT1 ING4 SCNN1D CNEP1R1 CACTIN PIK3R4 LPAR2 EAPP C1orf56 PPP4R2 PYCR1 MORN3 SYBU CLN6 FOXJ3 GJC2 PEAR1 OLIG2 DUSP8 GNA12 PSG3 LILRB1 MICAL3 SMYD4 TAS2R3 UBXN10 LRRC36 GMDS HSF5 FAM120AOS LTK PRRG4 MIER1 ZDBF2 KARS1 NCAPD2 GPSM1 XCR1 SDCBP ABTB1 CHST5 LAG3 THBD FOXN2 HDC FGF1 C1R THYN1 ODAPH APLN CDK18 METTL4 RNF31 RPL39 SLC25A47 THAP7 IGFBP5 SERTAD3 DCAF5 CEP295 LSR UBE2L3 RBM46 CACNA1G COL27A1 LRRIQ3 LANCL3 SLC25A20 ZNF99 A4GNT
Column: oncsis201520x8.pdf-69-ATP8B3
Caption: Click here for additional data file

Genes (73): NAPRT GAB1 APOBEC3C TMT1B DSN1 TSG101 DCPS IDH2 HOXD8 CCKAR CUEDC1 MCM2 SKIL PHGDH AMZ1 GLP1R LTO1 BCL2L13 IGSF5 GADD45GIP1 RGS4 RPRML ESF1 SASS6 ZNF821 HS3ST3B1 CYFIP2 XRCC3 HP1BP3 CCDC63 CAPN11 CALR ZNF556 APPL1 CMTM7 PLCXD1 CMTM5 RNASEH2A KCNIP4 PWWP2B ACACB TAF1D MAP7D1 EEF1AKMT3 LONP2 TRAPPC10 EXOC8 IFIT5 DCAF4 DNM1 ZNF322 AGBL4 PCDH15 PRB3 TTLL10 PLOD1 TEX12 TRIM67 HTR3A PCDHB13 KAZALD1 SLC17A8 PTCRA CYP26A1 CRLF1 TBPL1 PPP5C RPLP1 MAGEB1 NCDN NHLH1 ST3GAL4 ARFGAP2
Column: oncsis201520x8.pdf-70-STGC3
Caption: Click here for additional data file

Genes (76): GLT8D1 OLIG1 SIRPD IGFBP3 SPRYD4 HPS4 MAGOHB SLC4A11 POLR3H MOCS1 FGF5 TMEM132C CTNND2 RPP40 ERMP1 RUNX3 CHM LILRB4 TACC2 CCDC148 CYS1 ITIH2 FAM120B STIL OR51I2 NLRP13 ALG2 AGBL1 ANKRD30B CLEC5A LSAMP TRIM72 ZNF436 STOX2 AMPH FST MELK TMED8 LRP8 XPOT KLHDC3 USP44 ELOF1 RASA2 FGF13 PTGER2 CNOT1 WDR35 THY1 HINFP ULBP2 GRK2 ELOVL1 SNAPC4 RNF111 DEFB129 SFRP4 EXO1 DLX5 CST11 SPHKAP TBCK SSX5 NCAPG2 DENND2C COMMD2 IL12B PCNA TOMM40 POLK CAVIN2 INTS5 ACTN2 CSDE1 CFAP65 MAPK3
Column: oncsis201520x8.pdf-71-MAB21L2
Caption: Click here for additional data file

Genes (77): TMEM115 DNAJB7 CDH18 PLXNB2 FAM131A DNAJC14 KIF2A RRM2B CDCA8 NTN3 RASGRP2 FMNL3 GTF2E2 ARL1 OR10A5 ANKRD16 SPRR1A TRPM8 KLF13 SPTY2D1 ACTRT3 ZMAT3 ZFP3 MGAT2 CFAP73 RFT1 EMC1 DSPP NOL8 THAP4 NR1H3 TRIM51 FGF18 APOBEC4 ZNF225 MCM4 ASIC2 SLC22A12 STARD8 ACOD1 KLHL29 BARX1 SPDYA GPR6 OR3A1 TNFRSF4 ANP32B KIAA1586 GLIS3 RIC1 NRIP1 MUL1 PCDHB8 FGF19 ADORA1 ARHGEF2 JUN MAB21L3 TMEM109 SLIT3 VIP PAX9 SMARCAD1 HHAT SUSD2 SNX21 MSH6 DDA1 PWP2 POLR1D ADAMTSL4 PSAPL1 ZNFX1 CEMIP BSND SIX1 ITGA7
Column: oncsis201520x8.pdf-72-MYT1L
Caption: Click here for additional data file

Genes (73): RPS27 CDC20 ITIH4 ZBTB38 CALCA HRCT1 MAEA PLA2G2E TUBA1B SYT9 CH25H OR51M1 KAT2A CDK2AP1 THBS3 TEK SERPINB10 DRC8 IL11RA IRF3 TAS2R39 SLC61A1 MAP7D3 SLC71A2 MYH4 MT1M TMEM26 CLTA KANK4 PKIG NIF3L1 ARSI ROPN1B MEI1 ZNF71 TBC1D10B OXSR1 SPDYE2 ZNF497 IQCF2 FBXL12 ZNF747 LAPTM4B SNX3 UCP1 MEOX2 SLC23A3 PPHLN1 DHRS2 EXD2 SSTR4 NIPAL1 CGAS PYGB ATXN7L3B NEK1 PIF1 DUSP7 GPRC5C NECTIN4 CNBD1 CDC14B CYP4F2 IQSEC1 ARMCX4 LMOD3 GGN SYK ZNF180 RASGEF1B MCTP2 TSPAN31 APLF
Column: oncsis201520x8.pdf-73-RASSF10
Caption: Click here for additional data file

Genes (75): CENPB AGTR2 MKS1 SERPINB7 TBL1Y RPL6 TRIOBP ATXN3L KCNN2 EIF3F TP63 SRF CASKIN2 PROS1 NUDT15 NPY LGI3 SLC37A1 CHRDL1 ATP11C CDKN2C NIN TNFRSF21 ASCL2 NEXMIF HM13 RCOR2 EIF1AY DERL3 EIF3C MEN1 RASL12 ITGB8 GRK3 TRPC1 ZNF335 CDK17 CUTC BUB1B IDI2 RARB SIPA1L1 GPR15LG CDC25A TACR1 CSNK1A1 WDR89 CIMIP2A GPR161 MBD3L1 SPRY2 HDAC6 CTBP1 GABRD ONECUT2 CKS1B SPPL3 DNAJB13 GDA RBL1 SLC39A8 ZNF568 GLI4 PES1 ZNF669 YIPF3 CDC25B PRR15L PRDM7 FCRL2 PBK REEP2 TJAP1 TBR1 CIZ1
Column: oncsis201520x8.pdf-74-FLJ38576
Caption: Click here for additional data file

Genes (73): HS3ST6 CPS1 CBR3 SEC14L5 NELL2 GRIA4 TSPYL5 SPATA18 ARMC7 TAS1R1 DUS2 CST4 UBASH3A DBNDD1 NOTCH4 ITGB7 ANKZF1 ARFGEF1 MYH15 PITX1 PACS2 ZNF317 TOGARAM1 MYH2 OSR1 H2AC4 MCL1 PAX8 POLG2 GSTM4 GPX5 MS4A15 FOXM1 TCF25 WDR64 EPRS1 PCDH20 UBFD1 RAD51B NCS1 SRP54 CSTF2T P2RY12 NOM1 MTERF4 OR5P3 UBE2L6 DIDO1 GPR37L1 RFFL SLC25A6 TSEN2 CDKAL1 CCDC6 ZNF213 KERA POLD1 DMBT1 PPFIA1 USP15 NOP2 MAST2 TULP4 RHOBTB1 APBB1 ORC1 MAP7D2 OR1D2 HOMER2 CETN1 UBAC2 ECH1 ZNF254
Column: oncsis201520x8.pdf-75-HTR2A
Caption: Click here for additional data file

Genes (74): DPPA4 KLF7 CUL5 ADAM20 AP1G2 HHIPL1 EBLN2 DYRK2 IL13 AQR NACA SPOPL GOLGA2 CCT4 ZNF626 MRPS7 CYSLTR1 MT2A CAPN1 VCPKMT MLNR HOOK2 POLR2D REPS1 SLC38A5 ZNHIT6 NR2C2AP REXO4 MCM3AP MAP6 FBLL1 PCSK7 PRKD1 NUP153 CENPI LY6G5C BCLAF3 MARCHF5 LMAN1L PABIR2 ZFYVE16 SFRP1 CA7 PPP1R9A EXTL3 CEBPE ZNF93 TBCE ZHX2 ZNF491 GSS CD55 SOX14 LENG9 POLE3 OAS1 SCN8A INPP5E ZNF419 OPN3 LBX1 CALM1 MAML2 RAI2 ZMYM1 TDRD1 THOC1 PLEKHG1 FGD5 BTNL3 TESK1 ZBED11 EAF1 MAD2L1
Column: oncsis201520x8.pdf-76-TRIM54
Caption: Click here for additional data file

Genes (74): CD96 CA4 CREBRF DPH2 UMODL1 BTBD1 PXDNL KCNAB1 STAM MKX ZNF703 MIF ENKUR MACC1 RETN LIMK2 PDZRN4 CCDC158 PRMT9 TRABD2A VPS33B AMZ2 GFRA4 VPREB1 KRT23 ASCL3 MAP3K4 CLNS1A CELF1 NCOR2 MYCBP2 INSIG2 POLR2G DMRTC2 PPFIA4 CBFA2T2 PTGR1 BTG2 DSG4 FBXL8 LTAP1 PEX11A RHPN2 NUBP2 HTR1F KIF2C TRIM10 RPGRIP1L FKBP11 BAIAP3 TCTN2 YPEL4 CDKN1C UBE2Z C4orf36 CASP9 KCNJ10 PPP1R2 DET1 COP1 ZNF665 CLGN SOX1 BLOC1S3 SLC28A3 BICRA ATF7IP ZNF337 MINK1 LAMP3 ARHGAP21 GAL3ST3 ZNF528 DACH2
Column: oncsis201520x8.pdf-77-MSH2
Caption: Click here for additional data file

Genes (76): COPZ2 PTPRB PDE6G TRAPPC4 TAL2 MYCN ANXA2 EXOSC5 TPPP2 DISP3 PLEKHG4 FZR1 CRIP1 DNTTIP2 KIF1A MRI1 TTC19 COL6A5 ZYG11B GYG1 ANXA7 UBXN11 KSR2 NOX4 WDR73 SPPL2A RSU1 BRF1 IER3 TPSD1 KRTAP19-3 LILRA3 ZNF442 CDH6 NOL12 GPR35 CYP2D6 DEPDC1 TBC1D10C ADGRA2 MYBL2 OR2F1 EDA2R SSH1 FRK CDKL5 HACE1 ANG SERPINB2 MEIS3 CA10 RNF145 USP49 TPCN2 SUN1 RPL31 AKAP10 PCDH17 SOX5 ACSBG2 WFDC10B CALCRL CALHM2 MAFF SPINDOC PCBP1 SPP1 PPP2R5E ZNF101 HNRNPAB SLC3A2 UNC119B SCO2 HMBOX1 RAD23B ODR4
Column: oncsis201520x8.pdf-78-NUDT21
Caption: Click here for additional data file

Genes (78): NOXA1 LHX5 CD6 SGCD SEC13 LRP2 IL13RA1 MIIP DNM1L MATN1 RPL29 TRIM46 NOP53 PKP1 RAB14 ANXA10 LRRN2 MT1H GOPC UTP25 DND1 EPHA7 KIF6 OSGEPL1 CFI RBM27 THRB FOXC2 ASB6 POLR2H EHD1 ATG2B GBX2 CHKA NOP58 CYP4F12 ARSL ADGRL2 KLRF1 CCT3 RNF17 ZNF710 LXN MLN ASCL1 IFIT2 RPRD1A FKBP3 PROCR TSPAN10 ACTR5 SLC26A9 THSD4 IL20 PSMD3 TAF11 GNGT1 FLNC PUS3 STMN3 CHADL XPC ATPAF2 HAUS7 NLGN4X IL7 ZNF367 TRPC4AP ABHD18 RPS15A PPP2R1B GLTPD2 MDFI KLC4 AVPR1A SPATS2 CFAP69 CLDN8
Column: oncsis201520x8.pdf-79-TPPP3
Caption: Click here for additional data file

Genes (77): HSPA14 XPNPEP1 LECT2 IL40 TRIM48 KDM2B CEACAM7 MEGF10 PSME3 MC2R ADH1C MTCL1 CMBL OR2H1 PDE6C WNT8B S100A3 FKBP7 SH3YL1 FSD1 CCDC89 PRAC1 MYL7 DYNLL2 FOSL1 GALNT5 CEP78 PRTN3 CNGA1 MED22 UBAP2 TSPEAR TMX4 TSPAN16 SMARCA2 TAF6L PDE6D LPCAT2 OR51B5 CNTRL USP14 ACSS3 EVC2 RPS14 HILPDA DRICH1 SUMO3 NPTN KHNYN SCG5 HBP1 ZFHX3 MED28 B3GALT5 C10orf62 SNX6 ZNF579 GABRA3 CDNF ADGRD2 IST1 NLRP3 ADGRF1 DPP8 EN2 FAM174C GZMM C1QBP CDAN1 KCNH1 SP8 EXOSC4 FOXD2 RNF4 SACK1D TBC1D14 RYR3
Column: oncsis201520x8.pdf-80-AFAP1-AS1
Caption: Click here for additional data file

Genes (75): NFIB CDCA2 PIN1 NAA30 NKAIN2 MS4A12 WHRN OTP ARHGAP15 UCHL5 TTI1 PDIA6 NOP9 MFSD11 F12 LIAT1 H2BC1 DDX20 IFNAR2 ARHGAP9 GAPDH WNT9A PTPDC1 WFDC5 SS18L1 ACAA2 DOP1A BAZ1A PDCD7 RPL22L1 PLVAP MCM7 ZCCHC7 YY1 DOCK9 AMDHD1 ULBP1 EPHA3 ADARB2 CDCA3 SLC36A4 RPL7L1 CHTF18 CSPG4 H4C7 PRG4 ANKRD49 ANKRD28 SAMD14 PYCR2 BPIFB1 PLCZ1 LIPF SIGLEC6 LHX8 C1orf115 LAMB1 NECTIN2 EDC4 RSPO2 TTC12 L3MBTL4 PTS UHRF1 RAPGEF6 TFPI2 ARMH3 ALOX12B CAPNS2 PTTG2 FBXW9 DCAF15 OTULIN BBS5 GCAT
Column: oncsis201520x8.pdf-81-GNAQ
Caption: Click here for additional data file

Genes (77): HPCA COPS7B NME4 SPIN3 SH2B1 SNW1 SYNE2 IQCN MAOB ZNF829 PDLIM4 RRAGB CENATAC POLR1C OTC PPP1R1B GPC3 DXO YJU2B KDR HSPB6 SCNN1B EIF3K USP28 BRS3 ASB11 CDH16 BFAR ITPRID2 SPATA46 WDFY4 BMERB1 TMEM247 SH3BP5 VWA1 ST3GAL6 SSR3 ZNF624 KRT24 ZNF501 SNU13 PNLIPRP1 TTF1 MAGEC1 EIF4G2 CCR7 ABCG2 C22orf15 PPM1F SPMIP8 WDR4 HMX2 MS4A3 UPF1 FKBPL HTATSF1 C1QTNF4 BATF WDR86 AKAP14 SHISA5 OTOGL SI CCL1 OR7A17 ZDHHC16 PI15 PACS1 IRX1 TRIM47 DBH LCE2B ATP6V1B1 FOXO3 DHX37 SLC25A17 DDX1
Column: oncsis201520x8.pdf-82-SEC16A
Caption: Click here for additional data file

Genes (75): CORO2A PIGS HRC TAF2 RIN2 LARGE1 CEP43 GABRB2 PI4KB SAXO6 CDON ITPKA PELI2 AHSA1 XPO7 LRRC34 SFMBT1 LDHA TMEM127 FGFRL1 TEKT3 SPTLC1 RAD21L1 LAMA1 C1orf87 CRTC2 P4HA1 DLL4 TLN1 ESCO2 GPATCH4 THEMIS GSTM2 GPR101 PNPO DNM2 TESMIN UBE2E1 ADAT3 EEF1D STX2 SNTN UBXN2A ZCCHC2 P2RY4 MMP26 DCLK2 TMEM216 GUCY2D AK5 BCAR1 ADGRA1 LSM14B SIX4 MMP15 TRA2A HECW1 ALPK1 C1QL1 SRGAP3 ESAM C6orf62 SOD3 ADAMTSL3 TNFSF11 R3HDM2 RNF215 ZNF350 POU6F2 CPNE6 CNMD GSG1 ENPP7 MGAT5 LIF
Column: oncsis201520x8.pdf-83-TNKS1BP1
Caption: Click here for additional data file

Genes (74): MYO10 ENTPD2 NECAP2 SPEM1 RUFY3 ILK CDIPT NPY1R JMJD8 C22orf39 SWT1 PRSS33 TCEAL3 GUCY1B1 DRG1 SLC25A34 RGL4 ARL5C SMPX ACTL10 PCNX1 ATCAY NUDT18 SH3BGRL3 ATAD3B SLC27A6 DHX38 TIMM13 GPER1 EBF3 DNAL4 HMGN4 CCR10 CUX1 BARD1 MOB1A BASP1 KCNJ11 CCNA1 ATF7IP2 CEP104 BNIP3L ERBIN PKNOX2 ERICH6 ITGA3 LGALS13 ZNF43 KANK3 FXR1 BAMBI GEMIN5 OSM HSD17B14 TBC1D30 ZNF782 CCNA2 WDFY2 ZNF620 CHRD TEDDM1 PRKAR2A DDX46 GYPE THNSL2 ALKBH2 STYX BMP3 OCIAD1 OMP HDAC5 FCMR GPR183 RASSF1
Column: oncsis201520x8.pdf-84-COQ10B
Caption: Click here for additional data file

Genes (77): SP110 TMEM132A OR2S2 IRX2 PRPS1L1 C19orf53 FAU CLEC3A RRBP1 LMNTD1 SLC35G3 RIOK3 VAV1 PCSK2 TDRD12 ZC3HAV1 ZNF474 SHOX GSN FLG GLIPR1 GKN1 ZNF540 ZSCAN4 NUDT22 RARRES1 ZSWIM9 FAM178B LRRC46 PSD TMC1 G3BP2 FKBP4 TRIM62 RSAD1 PSAT1 PRODH RECQL EMD TEX11 SMG8 GDF5 MYL12A BARHL1 GATA2 CEACAM8 VASN PRSS22 NPDC1 CAMK2N1 SFT2D2 STK33 ZWINT NMU FAM117B GRID1 NFKBID CENPM GPAM CAND1 LAIR2 SELL NXPE4 SMCO1 LY6G6D C5orf46 KRT6B CCDC34 AGXT2 TCP11L2 GLIS1 ZNF653 PPP1R1C TTYH1 RASGRF2 C14orf180 ARAP3
Column: oncsis201520x8.pdf-85-PGM2L1
Caption: Click here for additional data file

Paper: PMC4521181 (part 2 of 5)
